Paper: PMC13613705
Source: Rummagene, which extracts columns of genes from supplementary tables. Genes are given as human symbols even where the study used another organism, and not in the table's order.

Column: IMAG.a.1369_supp.pdf-0-Unnamed_0
Genes (19): RPS15 RPS27 RPS17 RPS13 RPS26 HTR1E RPS28 RPS25 RPS5 RPS18 RPS29 RPS23 RPS16 FAU RPS24 RPS20 RPS21 PSMD1 RPS19
